Paper: PMC11751066
Source: Rummagene, which extracts columns of genes from supplementary tables. Genes are given as human symbols even where the study used another organism, and not in the table's order.

Column: Data_Sheet_4.DOCX-1-Gene_symbol
Genes (6): BACH1, E2F5, E2F7, ETV5, NFKB2, RFX2
